Source: Rummagene, which extracts columns of genes from supplementary tables. Genes are given as human symbols even where the study used another organism, and not in the table's order.

Genes (14): CDC123, DAPK1, DMRT3, HSP90AA1, LCMT2, LPCAT1, MLPH, OGFOD3, RARA, SMTN, SPAG4, STAT6, TSACC, ZNF500
Column: v1.xml-Table_2-Gene

Paper: PMC13817630
